Source: Rummagene, which extracts columns of genes from supplementary tables. Genes are given as human symbols even where the study used another organism, and not in the table's order.

Genes (10): AMOT, BMP8A, CAP2, COL21A1, CTNND2, CXADR, FAT1, FRAS1, KHDRBS3, TMPRSS13
Column: fnmol-17-1398665.nxml-Table_2-Aging_marker

Genes (8): ADAM28, CR2, CRYGB, DCHS2, FNDC4, PCDH9, RASGRP3, SOBP
Column: fnmol-17-1398665.nxml-Table_2-Disease_marker

Genes (10): CAMK1D, CCR6, CD40LG, CSF1, GATA3, IDO1, IGFBP4, PNMA1, SLC18A2, TLR10
Column: fnmol-17-1398665.nxml-Table_2-Inflammatory_marker

Genes (15): ATP10D, BCO1, BMP8A, CACNA2D2, CAP2, COL21A1, CRHBP, CRYBG3, ELL2, FRAS1, MPPED2, POLR2H, SGCD, TMPRSS13, VPS13C
Column: fnmol-17-1398665.nxml-Table_3-Aging_marker

Genes (28): ACE, ALOX15, CAMK1D, CAMK2N1, CCR4, CD40LG, CUEDC2, FABP4, GATA3, IDO1, IGFBP4, IKBKG, IL2RA, IRF3, ITIH4, MIF, MMP8, NCR3, PGLYRP2, PLA2G2D, PNMA1, RHBDD3, SHPK, SMPDL3B, TNFSF4, UMOD, USP18, XCL1
Column: fnmol-17-1398665.nxml-Table_3-Inflammatory_marker

Genes (8): ADAM28, ARHGAP17, CR2, CRYGB, DCHS2, FNDC4, PCDH9, SOBP
Column: fnmol-17-1398665.nxml-Table_3-Disease_marker; fnmol-17-1398665.nxml-Table_4-Disease_marker

Genes (9): ATP10D, BMP8A, CAP2, CRHBP, CRYBG3, ELL2, FRAS1, MPPED2, TMPRSS13
Column: fnmol-17-1398665.nxml-Table_4-Aging_marker

Genes (10): CAMK2N1, CUEDC2, IDO1, MMP8, PGLYRP2, PLA2G2D, PNMA1, SHPK, USP18, XCL1
Column: fnmol-17-1398665.nxml-Table_4-Inflammatory_marker

Genes (10): GABRD, KCNAB2, PUSL1, RER1, RNF207, SAMD11, SCNN1D, TARDBP, TP73, VWA1
Column: fnmol-17-1398665.nxml-Table_7-Before_sensitive_analysis

Genes (10): FAM43B, GABRD, KLHL17, PHF13, PUSL1, RER1, RNF207, SCNN1D, TARDBP, VWA1
Column: fnmol-17-1398665.nxml-Table_7-Unnamed_3

Paper: PMC11148336
